Source: Rummagene, which extracts columns of genes from supplementary tables. Genes are given as human symbols even where the study used another organism, and not in the table's order.

Genes (22): AMBRA1 ATG14 ATG16L1 ATG4B ATG9A DENND3 EIF2AK3 ENO1 FBP1 FLCN FUNDC1 LARS1 PFKM PIK3R4 PIKFYVE RIPK1 SEC16A SEC23B STING1 TBK1 TRIM16 ULK1
Column: main.nxml--The_substrate_protein
Caption: there are many other regulators that can affect the function and activity of ULK1 (**Table 3**)  Other factors regulation of ULK1CopperGABARAP/GABARAPL1LC3B/CTFGS100A10Hypoxiac9orf72NDP52SMCR8RAB2NPM1-mAIRGMSCOCATL2/3TRIM5αMDH1CLDN1TPRMACC1METTL1

Genes (27): AKT1 DAPK3 EIF2AK3 HDAC2 KAT5 KDM5C KLHL20 MAPK15 MUL1 NEDD4L NGF OGT PBK PPM1D PRMT5 PRRT2 PTPA PTPN11 TBK1 TRAF3 TRAF6 TRIM16 ULK1 USP1 USP20 USP24 WNK1
Column: main.nxml--Modification_enzyme

Genes (13): CALCOCO2 CLDN1 IRGM MACC1 MDH1 METTL1 RAB2A S100A10 SCOC SMCR8 TFG TPR TRIM5
Column: main.nxml--Name

Paper: PMC9532564
